Paper: PMC4978603
Source: Rummagene, which extracts columns of genes from supplementary tables. Genes are given as human symbols even where the study used another organism, and not in the table's order.

Column: pgp-35-430-s002.docx-0-Marker
Caption: SUPPLEMENTARY MATERIAL
Genes (9): ARID1A, CDKN2A, HNF1B, NAPSA, PGR, TFF3, TP53, VIM, WT1
